Source: Rummagene, which extracts columns of genes from supplementary tables. Genes are given as human symbols even where the study used another organism, and not in the table's order.

Genes (7): ATP5PF, F2, F3, F5, F7, F8, F9
Column: main.nxml--Formulation_codes
Caption: release rate of the tablets. The different formulations for DHM-GFT were as listed in **Table 1**  Formulations of DHM-GFTs for optimizationF1F2F3F4F5F6F7F8F9

Paper: PMC6978620
